Gene lists read by software from the paper's tables and supplementary files (Rummagene). Names were converted to human gene symbols, whatever the organism studied; row order is not kept.

Genes (10): CARD11, CIC, ERBB4, HNF1A, IRF4, LIFR, MLLT10, PIM1, ROS1, SYK
Column: 277_2025_Article_6322.nxml-Table_1-Gene

Paper: PMC12283472
